Gene lists read by software from the paper's tables and supplementary files (Rummagene). Names were converted to human gene symbols, whatever the organism studied; row order is not kept.

Genes (11): CFAP61, CTNND2, HACD4, KAT6B, MLN, PHC2, RALGAPA2, REV3L, TRAF3IP2, VWA3B, ZMYM4
Column: 12917_2020_Article_2344.nxml--Gene
Caption: gene were observed within the top 15 significant SNVs for the seropositivity model (Table **4**)  Top 15 SNVs ranked by significance for the GWAS analysis of Salmonella seropositivity from end of nursery to end of finisherRALGAPA2HACD4CTNND2MLNTRAF3IP2PHC2VWA3BZMYM4CFAP61REV3LKAT6BENSSSCG00000036561

Paper: PMC7227190
